Paper: PMC6546744 (part 2 of 11)
Gene lists read by software from the paper's tables and supplementary files (Rummagene). Names were converted to human gene symbols, whatever the organism studied; row order is not kept.

Column: 41467_2019_10307_MOESM8_ESM.xlsx-D458_J3_indel-Unnamed_238
Caption: BET-bromodomain containing genes, rescue genes, or their associated pathways (Supplementary Data Files 6 and **7**)  Supplementary Data 7
Genes (55): KMT2C, PTPRG, PDE4DIP, TRIM37, POTEF, ATAD5, MMP16, SNAP25, POTEB, TMEM67, ANK2, PIEZO1, RPL13A, SLC2A2, PCDH11X, IPPK, UGGT1, RIMKLB, EML1, MMEL1, RPS3A, OTOA, MSANTD1, FOXF2, EP400, ZFP57, DDHD1, GRHL3, MYH14, SBNO2, MSH6, ICAM5, NUTM2F, ACAP2, SLC9B1, IRF8, ZBP1, ERC1, CD99L2, FOLH1, ZNF638, SEPTIN7, BCL7A, TRAPPC11, ASCC3, SLC7A9, ATP2C1, GLRA2, AGAP6, NCAN, SLC2A14, CCL11, JUP, ABHD16A, PCNT

Column: 41467_2019_10307_MOESM8_ESM.xlsx-D458_J2_indel-version_2_4
Caption: BET-bromodomain containing genes, rescue genes, or their associated pathways (Supplementary Data Files 6 and **7**)  Supplementary Data 7
Genes (75): OTUD7B, CDC27, CR1, SMG1, SLC9B1, ICAM5, DMTN, NUP98, APOBR, PUS7, SELENOM, ZMYM5, TP53I3, TNKS, TSGA10, ADGRL4, YWHAG, TLR9, IDE, MESP2, CYP4F12, DUS2, PRRC2C, EXO1, CD226, UBE2Q2, ANGPT2, CCT5, CXorf66, PRDX1, IQCF1, MYLK, CARD14, FGD6, KLHL6, HDAC1, CHMP7, SAFB2, MCEMP1, NUP214, SEC14L2, ALDH18A1, EDAR, PDCD6IP, FCAR, COL22A1, RFX1, PGF, CRB3, SLC60A1, KIAA1549, PSMD1, ZAN, WDFY1, NADK, TBX2, PGBD1, UBA3, EPPK1, PPL, ADSL, TMEM154, ERAP1, ITPR2, SLC24A4, DNAH1, SCARB1, RASAL1, ADHFE1, GULP1, UBALD2, ACSM2A, MBTPS1, ATG12, ZNFX1

Column: 41467_2019_10307_MOESM8_ESM.xlsx-D458_J2_indel-Unnamed_228
Caption: BET-bromodomain containing genes, rescue genes, or their associated pathways (Supplementary Data Files 6 and **7**)  Supplementary Data 7
Genes (65): DMTN, TNKS, HDAC1, ZMYM5, ZAN, RASAL1, CRB3, SLC24A4, UBA3, PPL, TBX2, MBTPS1, PDCD6IP, SCARB1, ADGRL4, TLR9, PRDX1, SLC60A1, CDC27, CCT5, CYP4F12, ALDH18A1, SEC14L2, ITPR2, SLC9B1, ATG12, PSMD1, IQCF1, PGBD1, DNAH1, KIAA1549, COL22A1, FCAR, MYLK, PUS7, SMG1, UBALD2, TMEM154, CR1, ADSL, IDE, ZNFX1, GULP1, KLHL6, EDAR, NADK, CD226, TSGA10, EXO1, CHMP7, TP53I3, CXorf66, UBE2Q2, PGF, DUS2, NUP98, ADHFE1, CARD14, YWHAG, WDFY1, ANGPT2, NUP214, ERAP1, ACSM2A, PRRC2C

Column: 41467_2019_10307_MOESM8_ESM.xlsx-D458_J2_indel-Unnamed_229
Caption: BET-bromodomain containing genes, rescue genes, or their associated pathways (Supplementary Data Files 6 and **7**)  Supplementary Data 7
Genes (72): TNKS, TSGA10, NUP214, DMTN, NUP98, CXorf66, ATG12, WDFY1, DNAH1, UBE2Q2, ERAP1, ICAM5, ADSL, EDAR, ZMYM5, CCT5, FCAR, SLC60A1, ACSM2A, COL22A1, PUS7, ITPR2, DUS2, CR1, CARD14, ANGPT2, TP53I3, OTUD7B, YWHAG, PRDX1, ADGRL4, TLR9, ZNFX1, ALDH18A1, SLC9B1, TBX2, PSMD1, EPPK1, IQCF1, SCARB1, PGF, SEC14L2, MYLK, PDCD6IP, ZAN, HDAC1, FGD6, IDE, ADHFE1, SLC24A4, CD226, PRRC2C, RASAL1, MBTPS1, RFX1, KLHL6, KIAA1549, SAFB2, PPL, TMEM154, CHMP7, UBALD2, CYP4F12, CDC27, PGBD1, GULP1, EXO1, UBA3, MESP2, SMG1, NADK, CRB3

Column: 41467_2019_10307_MOESM8_ESM.xlsx-D458_J2_indel-Unnamed_238
Caption: BET-bromodomain containing genes, rescue genes, or their associated pathways (Supplementary Data Files 6 and **7**)  Supplementary Data 7
Genes (15): PRDX1, DMTN, DUS2, SLC9B1, SCARB1, ZMYM5, HDAC1, PGF, UBA3, UBALD2, OTUD7B, ICAM5, SEC14L2, CARD14, ATG12

Column: 41467_2019_10307_MOESM8_ESM.xlsx-D458J2_SNP-Hugo_Symbol
Caption: BET-bromodomain containing genes, rescue genes, or their associated pathways (Supplementary Data Files 6 and **7**)  Supplementary Data 7
Genes (145): DYRK4, CLDN1, NKG7, DNMT1, ASPH, KMT2C, TAS2R43, GREB1, STAB2, PCMTD1, DOCK9, SIPA1L2, DYNC1H1, FRG1, KDM3B, CD8B, GFRA1, EPB41L4A, SRRM2, BRPF3, PARVB, COL1A2, ATP6V0A1, IL19, HIVEP2, AGAP6, OR4C3, RNF212, TAS2R30, GUCY2F, PAK2, ACADL, INTS7, SGCZ, DNAJC17, HDAC4, CYP7A1, ALDH16A1, YES1, CTBP2, PHETA2, KRT1, MYRF, MRPL3, RFX7, BLTP1, MAP1LC3B, ATAD3B, TSC2, CCL13, MUC17, AQP7, SEMA3C, TESPA1, DRD5, POLR2E, MRPL10, SFMBT2, SERINC2, OR2T8, CRYL1, NAV2, DHCR7, CCAR1, NOS1, BRSK2, PTPA, GRK2, PPP1R3C, OR2T34, CPSF7, KATNA1, PCID2, TUSC2, ADGRE2, ANKS3, FRG2B, HSD17B3, EMP2, ACSM5, SERPINB6, CBX8, SEH1L, WDR33, TAS2R31, AKR1E2, COQ9, LPA, COL5A2, CFAP157, STPG1, FAM78B, FAT4, FADS2, KAT6A, TPR, COPS4, RASA3, PIK3C2A, CCN6, FOLH1, IFNL2, FER1L6, NUTM2G, SEMA5A, ELAC2, CXCL1, FCN1, PCNT, HLA-DQA2, WNK2, SLC12A9, GOLGA8K, TRAF1, SPAG1, MAPDA, CEP89, FCER1G, NALCN, ZNF85, HYDIN, OR10G9, RGN, CATSPERT, ALDH7A1, NAP1L4, PPP4R1, RFX2, METTL8, CEACAM6, TMEM63C, ATP6V0A2, COL6A1, DNAH3, VPS13B, TPTE, NRXN3, KPNA4, CPZ, PLCB4, NASP, TLL2, MYBL2, NTF3, PRPF39

Column: 41467_2019_10307_MOESM8_ESM.xlsx-D458J2_SNP-i_HGNC_Ensembl_Gene_ID
Caption: BET-bromodomain containing genes, rescue genes, or their associated pathways (Supplementary Data Files 6 and **7**)  Supplementary Data 7
Genes (126): CRYL1, MRPL10, KRT1, MRPL3, BLTP1, DRD5, TSC2, RGN, SERPINB6, CD8B, GRK2, NOS1, ACADL, NTF3, DNAH3, RFX2, ALDH7A1, SRRM2, IL19, TRAF1, MYRF, ELAC2, TPR, FAM78B, COPS4, CCN6, KATNA1, YES1, RNF212, PCID2, IFNL2, OR2T8, PCNT, FADS2, CPZ, GUCY2F, GOLGA8K, FRG2B, NAP1L4, GFRA1, SEMA5A, NASP, MAP1LC3B, HLA-DQA2, CCAR1, CCL13, DOCK9, FCER1G, CTBP2, FAT4, ANKS3, HDAC4, STPG1, CATSPERT, PRPF39, CEACAM6, CBX8, KDM3B, TMEM63C, SPAG1, NALCN, OR2T34, AKR1E2, COL5A2, EMP2, SIPA1L2, KPNA4, SGCZ, PARVB, NKG7, SERINC2, KMT2C, ACSM5, COL6A1, PHETA2, WNK2, MYBL2, OR10G9, ATAD3B, SEMA3C, ASPH, METTL8, NAV2, FER1L6, BRSK2, SLC12A9, MAPDA, KAT6A, CPSF7, FCN1, TUSC2, GREB1, PTPA, PCMTD1, CYP7A1, ATP6V0A2, TLL2, CFAP157, RASA3, AGAP6, HYDIN, ALDH16A1, WDR33, NUTM2G, PLCB4, CLDN1, PPP4R1, FOLH1, DNAJC17, INTS7, TESPA1, HIVEP2, DYRK4, FRG1, VPS13B, AQP7, ATP6V0A1, PPP1R3C, MUC17, COL1A2, EPB41L4A, SFMBT2, LPA, HSD17B3, BRPF3, COQ9

Column: 41467_2019_10307_MOESM8_ESM.xlsx-D458J2_SNP-i_HGNC_Ensembl_ID_supplied_by_Ensembl
Caption: BET-bromodomain containing genes, rescue genes, or their associated pathways (Supplementary Data Files 6 and **7**)  Supplementary Data 7
Genes (144): AQP7, TAS2R43, SPAG1, NOS1, GRK2, ACADL, DYRK4, MRPL3, RASA3, CCAR1, MRPL10, CLDN1, TRAF1, FRG2B, FAM78B, PTPA, EMP2, FER1L6, IL19, DRD5, FAT4, METTL8, KMT2C, SEH1L, PPP4R1, COPS4, LPA, GOLGA8K, COL1A2, CCN6, ELAC2, PHETA2, CBX8, CRYL1, NUTM2G, TPR, INTS7, PCMTD1, RNF212, GREB1, CXCL1, TESPA1, GFRA1, NKG7, NTF3, PLCB4, OR2T8, PARVB, PRPF39, TUSC2, WDR33, ATP6V0A2, BRSK2, SGCZ, TMEM63C, FRG1, NRXN3, HDAC4, TAS2R30, HLA-DQA2, OR10G9, ATAD3B, RFX7, COQ9, FADS2, CTBP2, RGN, OR2T34, CEACAM6, MYRF, STPG1, TSC2, NAV2, ZNF85, MUC17, COL6A1, NASP, CEP89, OR4C3, SRRM2, PIK3C2A, KPNA4, MYBL2, PAK2, DNAH3, COL5A2, SIPA1L2, CFAP157, CD8B, KDM3B, EPB41L4A, NAP1L4, ALDH7A1, AGAP6, FCER1G, VPS13B, SERPINB6, BLTP1, AKR1E2, CCL13, TAS2R31, YES1, MAPDA, SFMBT2, DYNC1H1, KATNA1, KRT1, KAT6A, PPP1R3C, HSD17B3, RFX2, CPSF7, MAP1LC3B, CATSPERT, CPZ, DNAJC17, IFNL2, ALDH16A1, STAB2, SEMA3C, SERINC2, BRPF3, ADGRE2, PCNT, ACSM5, CYP7A1, FOLH1, HYDIN, ASPH, PCID2, POLR2E, FCN1, DOCK9, ANKS3, HIVEP2, TLL2, NALCN, SEMA5A, WNK2, DNMT1, ATP6V0A1, TPTE, SLC12A9, GUCY2F

Column: 41467_2019_10307_MOESM8_ESM.xlsx-D458J2_SNP-i_HGNC_Previous_Symbols
Caption: BET-bromodomain containing genes, rescue genes, or their associated pathways (Supplementary Data Files 6 and **7**)  Supplementary Data 7
Genes (37): TMEM63C, TESPA1, DRD5, DNMT1, NUTM2G, FADS2, OR2T8, IFNL2, TAS2R31, PPP1R3C, ALDH7A1, TAS2R30, CD8B, SERINC2, NALCN, PCNT, FOLH1, CYP7A1, AQP7, STPG1, MYRF, CEP89, HLA-DQA2, NRXN3, INTS7, CCL13, GFRA1, RFX7, KMT2C, OR10G9, DHCR7, COQ9, AGAP6, TUSC2, HDAC4, TSC2, SEMA3C

Column: 41467_2019_10307_MOESM8_ESM.xlsx-D458J2_SNP-i_dbNSFP_Ensembl_geneid; 41467_2019_10307_MOESM8_ESM.xlsx-D458J2_SNP-i_dbNSFP_genename
Caption: BET-bromodomain containing genes, rescue genes, or their associated pathways (Supplementary Data Files 6 and **7**)  Supplementary Data 7
Genes (42): SPAG1, KMT2C, ATAD3B, OR2T8, RFX7, GUCY2F, TESPA1, HLA-DQA2, SRRM2, MAPDA, COPS4, RGN, CCAR1, DNAJC17, NALCN, ALDH16A1, MAP1LC3B, NOS1, DHCR7, SERPINB6, TLL2, FCN1, TUSC2, PHETA2, KRT1, TAS2R43, CPZ, HIVEP2, CTBP2, PCMTD1, LPA, NASP, TAS2R30, HDAC4, DYNC1H1, SEMA3C, MUC17, GREB1, DRD5, FER1L6, CEP89, OR10G9

Column: 41467_2019_10307_MOESM8_ESM.xlsx-D458J1_indel-Hugo_Symbol
Caption: BET-bromodomain containing genes, rescue genes, or their associated pathways (Supplementary Data Files 6 and **7**)  Supplementary Data 7
Genes (85): SACS, PGBD1, WDFY1, CDC27, SLC4A1AP, USE1, SMCHD1, UBR5, SLC22A1, SRPK3, SORBS3, NABP1, APBB3, RHOT1, VPS33B, GULP1, ACSM2A, MESP2, SIPA1L1, PDCD6IP, RRM2, CD226, KLHL12, UNC13A, RFPL2, IL40, DEDD, DNAH11, CWF19L2, SSBP3, ATG12, TEDDM1, EPB42, DCUN1D4, RSPH6A, TDRD6, CXorf66, STAG2, NBPF20, NTAQ1, TMEM41A, ADAMTS20, TAS1R2, MED16, RPS3A, HAUS6, ITPR2, AGRN, USP37, RALGAPB, EXOC6, ANGPT2, ANKRD27, DNMBP, BAZ2A, PNO1, ACSL5, PNISR, PPL, HPS5, ANK3, MAP3K21, KDM2B, KYAT3, ANKRD26, RASAL1, CLMB, NCS1, MYLK, CCDC83, SEZ6L2, MX1, CDADC1, LYAR, NKAIN1, TLR9, HDAC2, TMEM154, U2AF2, DCK, TMPRSS15, ZNF254, TYW1B, SLC25A5, NCAPD2

Column: 41467_2019_10307_MOESM8_ESM.xlsx-D458J1_indel-i_HGNC_Ensembl_Gene_ID
Caption: BET-bromodomain containing genes, rescue genes, or their associated pathways (Supplementary Data Files 6 and **7**)  Supplementary Data 7
Genes (67): TEDDM1, NABP1, RASAL1, PNO1, TLR9, ATG12, SSBP3, DNMBP, LYAR, MX1, SACS, SMCHD1, CDADC1, HPS5, ANKRD26, PDCD6IP, APBB3, ACSM2A, GULP1, CLMB, SEZ6L2, CCDC83, UBR5, AGRN, ANGPT2, CD226, RALGAPB, SLC25A5, ANK3, TDRD6, TMPRSS15, DCUN1D4, WDFY1, CDC27, PGBD1, HDAC2, SORBS3, NCAPD2, NCS1, ACSL5, KLHL12, KDM2B, DCK, RPS3A, MYLK, DEDD, SLC22A1, PNISR, TMEM154, KYAT3, USP37, CWF19L2, VPS33B, SLC4A1AP, ITPR2, TMEM41A, HAUS6, TAS1R2, EXOC6, PPL, SRPK3, IL40, CXorf66, NKAIN1, RSPH6A, EPB42, STAG2

Column: 41467_2019_10307_MOESM8_ESM.xlsx-D458J1_indel-i_HGNC_Ensembl_ID_supplied_by_Ensembl
Caption: BET-bromodomain containing genes, rescue genes, or their associated pathways (Supplementary Data Files 6 and **7**)  Supplementary Data 7
Genes (81): CDC27, HDAC2, CWF19L2, RALGAPB, CD226, EPB42, TYW1B, USP37, SLC4A1AP, KDM2B, BAZ2A, SACS, HPS5, CCDC83, SEZ6L2, ANK3, ADAMTS20, NKAIN1, APBB3, NABP1, STAG2, SLC22A1, TMPRSS15, ATG12, SIPA1L1, NTAQ1, LYAR, SORBS3, KYAT3, MED16, SMCHD1, TDRD6, DNMBP, TLR9, SSBP3, GULP1, PNISR, MYLK, UBR5, NCS1, DEDD, PNO1, WDFY1, TMEM41A, ACSM2A, RHOT1, RFPL2, CXorf66, MESP2, CLMB, ACSL5, TAS1R2, ANGPT2, MX1, PGBD1, TMEM154, TEDDM1, RASAL1, ANKRD26, KLHL12, SRPK3, U2AF2, RPS3A, PDCD6IP, SLC25A5, DCUN1D4, PPL, DCK, AGRN, CDADC1, USE1, ZNF254, RSPH6A, VPS33B, ANKRD27, ITPR2, IL40, EXOC6, HAUS6, NCAPD2, UNC13A

Column: 41467_2019_10307_MOESM8_ESM.xlsx-D458J1_indel-i_HGNC_Previous_Symbols
Caption: BET-bromodomain containing genes, rescue genes, or their associated pathways (Supplementary Data Files 6 and **7**)  Supplementary Data 7
Genes (20): NABP1, ACSL5, SLC25A5, TAS1R2, NKAIN1, SRPK3, PNO1, RALGAPB, KDM2B, NCS1, RPS3A, EXOC6, MED16, RSPH6A, TMPRSS15, HAUS6, RHOT1, ATG12, UBR5, NTAQ1

Column: 41467_2019_10307_MOESM8_ESM.xlsx-D458J1_SNP-Hugo_Symbol
Caption: BET-bromodomain containing genes, rescue genes, or their associated pathways (Supplementary Data Files 6 and **7**)  Supplementary Data 7
Genes (85): PAK2, DRD5, CDK17, ME1, SERINC2, MED12L, CD1A, TAS2R30, KRTAP5-5, FRG2B, NLRP13, PLCXD3, CPAMD8, OR5H6, RNF212, RAB32, MAMLD1, CDK5R2, TRAK1, KIF16B, TPTE, C1orf87, ANKRD12, HLA-DRB5, ARID4B, TNKS, CD8B, H2AZ2, FAT1, FAM186B, BLTP1, DDX11, FRMPD3, LILRB3, PCDHGC5, PTPRJ, CDK5RAP1, CHIT1, MICAL3, GOLGA6A, SLC25A5, LAT2, TSHR, PRPF39, VPS8, SEH1L, ZNF763, GLG1, ITIH1, RFPL1, MYRF, SH3KBP1, ACSM5, FSIP2, GMPR2, TAS2R31, PLEKHB2, ITGA7, BRAF, SMARCC2, PDS5A, CEP89, DPH2, SYCP2L, SUPT20H, ZFYVE26, MEF2D, ZNF85, BRPF3, OR2T34, PEX5, XCL1, NUDT10, ATP6V0A2, HLA-DQB2, PRB4, IFNL2, SPTBN5, OR13C9, FAM209A, PIKFYVE, CCDC7, CA6, ADGRE2, BRSK2

Column: 41467_2019_10307_MOESM8_ESM.xlsx-D458J1_SNP-i_HGNC_Ensembl_Gene_ID
Caption: BET-bromodomain containing genes, rescue genes, or their associated pathways (Supplementary Data Files 6 and **7**)  Supplementary Data 7
Genes (71): CDK5R2, LAT2, MAMLD1, SPTBN5, FAT1, OR13C9, CD1A, ME1, SERINC2, DDX11, KIF16B, CCDC7, BRAF, C1orf87, ARID4B, TNKS, FAM186B, SUPT20H, CPAMD8, BLTP1, SH3KBP1, FSIP2, NLRP13, NUDT10, ATP6V0A2, MED12L, CDK5RAP1, RAB32, SYCP2L, ACSM5, IFNL2, ITIH1, FAM209A, MICAL3, ANKRD12, TRAK1, VPS8, HLA-DRB5, ZNF763, OR5H6, PLEKHB2, GOLGA6A, PLCXD3, SEPTIN12, FRMPD3, PDS5A, CD8B, FRG2B, XCL1, H2AZ2, KRTAP5-5, BRPF3, HLA-DQB2, MYRF, MEF2D, CHIT1, DPH2, PTPRJ, SLC25A5, TSHR, RFPL1, OR2T34, DRD5, CA6, PRB4, RNF212, PIKFYVE, PRPF39, LILRB3, PCDHGC5, BRSK2

Column: 41467_2019_10307_MOESM8_ESM.xlsx-D458J1_SNP-i_HGNC_Ensembl_ID_supplied_by_Ensembl
Caption: BET-bromodomain containing genes, rescue genes, or their associated pathways (Supplementary Data Files 6 and **7**)  Supplementary Data 7
Genes (85): ZNF763, ATP6V0A2, MYRF, PRPF39, CD1A, MICAL3, ITIH1, ME1, IFNL2, PDS5A, SEH1L, DRD5, CDK5R2, NLRP13, TPTE, OR5H6, SH3KBP1, GLG1, SLC25A5, CD8B, OR2T34, ITGA7, SERINC2, SPTBN5, PLCXD3, KIF16B, PRB4, C1orf87, PAK2, BRSK2, OR13C9, ZFYVE26, HLA-DRB5, BRPF3, PIKFYVE, H2AZ2, TRAK1, TAS2R31, LILRB3, LAT2, TNKS, SYCP2L, CDK5RAP1, ADGRE2, FRMPD3, MEF2D, BRAF, CEP89, PLEKHB2, ANKRD12, ACSM5, VPS8, RAB32, KRTAP5-5, MAMLD1, FAM186B, GOLGA6A, XCL1, DDX11, HLA-DQB2, RFPL1, CHIT1, FAM209A, SMARCC2, NUDT10, FSIP2, RNF212, CCDC7, SEPTIN12, ARID4B, FAT1, TSHR, DPH2, TAS2R30, CA6, PTPRJ, PEX5, PCDHGC5, CPAMD8, BLTP1, SUPT20H, CDK17, MED12L, FRG2B, ZNF85

Column: 41467_2019_10307_MOESM8_ESM.xlsx-D458J1_SNP-i_HGNC_Previous_Symbols
Caption: BET-bromodomain containing genes, rescue genes, or their associated pathways (Supplementary Data Files 6 and **7**)  Supplementary Data 7
Genes (27): TAS2R30, GOLGA6A, NLRP13, TAS2R31, MAMLD1, CD8B, CEP89, HLA-DQB2, ARID4B, IFNL2, SERINC2, MYRF, CDK5RAP1, CCDC7, SYCP2L, H2AZ2, ZFYVE26, PIKFYVE, SLC25A5, VPS8, FAM186B, FAM209A, PEX5, KIF16B, DPH2, CDK17, DRD5

Column: 41467_2019_10307_MOESM8_ESM.xlsx-D458J1_SNP-i_dbNSFP_Ensembl_geneid; 41467_2019_10307_MOESM8_ESM.xlsx-D458J1_SNP-i_dbNSFP_genename
Caption: BET-bromodomain containing genes, rescue genes, or their associated pathways (Supplementary Data Files 6 and **7**)  Supplementary Data 7
Genes (17): ANKRD12, TRAK1, H2AZ2, GLG1, PRB4, C1orf87, OR13C9, NLRP13, PLCXD3, PCDHGC5, CEP89, RAB32, FSIP2, FAT1, FRG2B, TAS2R30, SMARCC2

Column: 41467_2019_10307_MOESM8_ESM.xlsx-D458D3_SNP-version_2_4
Caption: BET-bromodomain containing genes, rescue genes, or their associated pathways (Supplementary Data Files 6 and **7**)  Supplementary Data 7
Genes (295): KBTBD12, TNFAIP2, ABR, SNX29, NUDT10, EP300, LCN6, KLHL17, SVIL, SMC4, TAS2R19, GRAMD1A, USH2A, PCDHB14, PAOX, TFR2, AGBL4, PARP4, EVI5, HMCN1, SRM, RBM39, EVPL, IFIT2, SEMA5A, GPR55, COL5A3, CLASP1, PITPNC1, AICDA, SERINC2, PLPP5, AAK1, CAMKMT, MUC4, CAMK1D, RYR2, BMP2K, SLC34A1, SLC39A12, TMIGD1, SNAI2, ZFYVE26, LAMA3, SPTA1, APOBEC1, IFNL2, ITGAV, FAM131C, ITCH, VSIG2, NEDD1, MOSPD3, DSCAM, TMEM87A, CD14, FRAS1, TECR, SART3, RAB3GAP1, RABGAP1L, PRDM9, EPB41L1, ACVR2A, ANKRD13C, KRTAP13-2, GLI2, NUP93, MYOM2, TSPAN15, NXF3, STIL, SLC38A4, LRP2, ZFHX3, TSC1, XKR9, MYRF, TTN, APOB, GIMAP6, ZNF705G, RNF212, SMOC2, ESRP1, VAV1, KDM1B, CPS1, PCDH20, DYM, SHOC2, MPDZ, PLCH1, ABCB4, OR2T2, BLM, COPS3, ASAH2, AASDH, PLXNC1, OR5H6, SLFN12L, ATR, HDAC9, ACP7, SRSF7, ALDH2, BEST4, URAD, HLX, PRSS1, SAMD9, KRTAP5-5, TNNT3, CR1, TAS2R31, RIPOR2, BRINP1, CCNY, BCL2L14, CLIP2, RAB6B, LAMC3, PKHD1L1, TES, IL16, PLEKHH1, HLA-DQA1, GALNTL6, SVEP1, PTCD3, PAF1, EIF5B, ENPP7, URI1, UNC5A, OSBPL9, SMG1, HPCAL1, SSNA1, UTP20, PITPNB, BMAL2, ZNF318, HSD17B3, CRHR1, MUC17, CYP4F2, CCL13, CNOT1, PCSK5, HAUS2, EIF2S3B, UROC1, SLC6A3, COL9A2, BAZ1A, OPHN1, TRIM29, DDX46, PCDH15, TSC2, BCAN, P2RY6, TEKTL1, G2E3, CHRND, BPI, DCDC1, SEZ6L, DNAH6, BLTP3A, WDFY4, MYH4, FAP, CCDC150, TMPRSS11B, FGF10, CHIT1, FOLH1, ADCY2, TIMM13, SMG6, FANCC, AASS, TRIM48, CLIP1, HYKK, DYRK4, UNC79, SND1, LRP4, ATAD5, RPS27, STPG1, CFTR, SLC26A9, IL12RB1, MYOF, MINDY4, AFAP1L1, ADAM8, RIPOR3, GOLGA8K, TMEM200C, SLC6A8, HOXA10, ABCC6, TET2, OCA2, WBP4, PLCB4, GRM4, VPREB3, OR4C5, SERPINA12, TSPAN17, MYCBP2, BNIP5, TAF1, CLOCK, SLC35D1, CLCC1, CEP70, BRPF3, LCOR, ZNF729, OTX2, COL4A1, TMPRSS11F, GIGYF2, NOX4, NAT8, MAN2C1, TBCK, WNK2, UST, KMT2C, PTPN13, ALOX15, COG5, ZNF33A, PSMB3, TGM2, HHLA1, MED21, GOLGA6A, LEP, SBNO2, NUP160, CGN, MSH4, TG, NEB, ZNF33B, GCC2, GLRA2, TJP2, NRXN2, BAIAP3, PANK4, POTEH, LSR, MECP2, CFAP54, SELE, KRT5, CCNL1, NCBP1, HOXB3, RYR1, RPL36A, C14orf39, TNFRSF10C, FEZF1, LRRC74A, TMEM210, GLI3, HERC2, PLOD3, MATN2, ST8SIA3, ITGB5, MMP16, PRB4, CCDC7, NBPF1, FAM131B, PLXNA2, ROS1, PM20D1, COQ10A, FBXW10, TEX14, COL5A2

Column: 41467_2019_10307_MOESM8_ESM.xlsx-D458D3_SNP-Unnamed_228
Caption: BET-bromodomain containing genes, rescue genes, or their associated pathways (Supplementary Data Files 6 and **7**)  Supplementary Data 7
Genes (263): ABCC6, BMAL2, CRHR1, C14orf39, UNC5A, SND1, HERC2, SMG1, HMCN1, PARP4, KRTAP13-2, GLRA2, URI1, SELE, COL5A2, BMP2K, CYP4F2, ADAM8, PKHD1L1, ST8SIA3, SERPINA12, CHIT1, GCC2, ZNF318, HSD17B3, ENPP7, TET2, FGF10, PCDH15, MINDY4, ESRP1, FAM131C, SEMA5A, FEZF1, HLA-DQA1, CCNL1, SMG6, OR2T2, TEX14, AASS, BRINP1, USH2A, EVI5, CAMK1D, CNOT1, PLCH1, RIPOR3, BRPF3, PTCD3, BCL2L14, TSPAN17, VSIG2, NEB, SLC6A3, FAP, FRAS1, MYOM2, MUC4, HYKK, RNF212, STPG1, NBPF1, HPCAL1, SHOC2, SPTA1, SAMD9, GLI2, MYCBP2, HOXA10, ATAD5, SNAI2, HHLA1, CLCC1, CPS1, VPREB3, FOLH1, COQ10A, PRSS1, GALNTL6, SRSF7, ADCY2, GOLGA8K, PTPN13, OR5H6, RPL36A, DCDC1, GLI3, SLC35D1, COL9A2, KBTBD12, KLHL17, MYRF, DSCAM, BLTP3A, EIF5B, HDAC9, URAD, TBCK, TMEM200C, CAMKMT, ITGAV, ZNF705G, MAN2C1, TNFRSF10C, RABGAP1L, IL16, OPHN1, MECP2, OCA2, OSBPL9, SSNA1, PLXNA2, TNNT3, ZNF729, TAF1, MUC17, TAS2R19, ALOX15, BCAN, MYH4, TG, COPS3, FAM131B, MPDZ, TGM2, BAIAP3, LRP2, WNK2, G2E3, RIPOR2, ACVR2A, KDM1B, MYOF, CFTR, LCN6, SLC34A1, PANK4, HAUS2, LRP4, PRDM9, POTEH, CD14, WDFY4, MMP16, TMPRSS11F, CLASP1, SEZ6L, PCSK5, TECR, BAZ1A, FANCC, SNX29, UROC1, ITGB5, TSPAN15, NUP93, SLC26A9, LAMA3, AICDA, GIGYF2, WBP4, MSH4, CHRND, COL4A1, GRM4, BPI, KRT5, LEP, ZFHX3, EP300, LSR, ABCB4, COG5, CGN, KRTAP5-5, AAK1, ATR, NRXN2, AFAP1L1, EPB41L1, NCBP1, APOB, CCNY, DYRK4, IFNL2, CLIP1, CEP70, SERINC2, APOBEC1, RAB6B, UNC79, SVIL, LAMC3, HOXB3, OTX2, CLIP2, SRM, STIL, PCDHB14, ABR, NOX4, SLC6A8, TRIM29, GPAT3, TSC1, TTN, AGBL4, ROS1, CR1, IFIT2, NXF3, ITCH, GPR55, PLCB4, GIMAP6, TJP2, SVEP1, PLPP5, CLOCK, DNAH6, TSC2, RBM39, SMC4, PM20D1, GOLGA6A, OR4C5, NUP160, TMPRSS11B, PLOD3, PRB4, ZNF33A, NAT8, ANKRD13C, KMT2C, NEDD1, ZNF33B, TMEM210, BEST4, COL5A3, MOSPD3, CCDC7, HLX, UST, SLC39A12, SMOC2, PITPNB, DDX46, FBXW10, CCL13, PAOX, NUDT10, TRIM48, DYM, TES, RYR2, ASAH2, CCDC150, BLM, RPS27, BNIP5, AASDH, RAB3GAP1, TFR2

Column: 41467_2019_10307_MOESM8_ESM.xlsx-D458D3_SNP-Unnamed_229
Caption: BET-bromodomain containing genes, rescue genes, or their associated pathways (Supplementary Data Files 6 and **7**)  Supplementary Data 7
Genes (288): RPL36A, SLC6A3, MECP2, ZNF729, PRSS1, MED21, COL9A2, LAMC3, UTP20, SEMA5A, GIGYF2, CR1, BRPF3, GCC2, KRTAP5-5, HDAC9, OPHN1, BMP2K, CCNY, ABCB4, IFNL2, SMG6, ITGB5, SPTA1, ANKRD13C, GPR55, BAZ1A, FEZF1, TEX14, GLI3, PLXNA2, MINDY4, AAK1, HERC2, BCAN, VPREB3, DYRK4, EPB41L1, HOXA10, IL16, ZFHX3, USH2A, SEZ6L, DYM, TSC1, TMEM210, ACVR2A, HYKK, LSR, FBXW10, PCDHB14, NEDD1, WDFY4, HLA-DQA1, ALOX15, BMAL2, PM20D1, TG, SLC6A8, NAT8, FOLH1, FAM131B, BCL2L14, XKR9, PKHD1L1, P2RY6, CLCC1, APOBEC1, CFTR, PCSK5, PCDH15, ST8SIA3, UST, CLIP2, CEP70, SHOC2, RAB6B, TAS2R19, AFAP1L1, LRP2, NCBP1, MPDZ, LAMA3, URAD, NUP160, PLCB4, ESRP1, AASS, SVIL, COL5A2, TEKTL1, LEP, OR2T2, TAS2R31, TMEM87A, CCDC7, PLEKHH1, MYCBP2, IFIT2, CYP4F2, HLX, NUP93, MUC4, EVPL, SLC38A4, CCNL1, ZNF33B, PAF1, TAF1, NRXN2, CLOCK, PTCD3, DSCAM, MYRF, ENPP7, TET2, SLC35D1, PLCH1, PANK4, GALNTL6, OCA2, PLXNC1, ABCC6, KLHL17, CCDC150, BLTP3A, VSIG2, PLOD3, TSC2, CPS1, ATR, BLM, RPS27, SMG1, GRM4, MOSPD3, TES, TJP2, KRT5, CCL13, ITGAV, TNFRSF10C, VAV1, AASDH, PAOX, SNAI2, ZNF318, CLIP1, FGF10, NXF3, TECR, SRSF7, RAB3GAP1, UROC1, ASAH2, RNF212, SBNO2, SELE, NBPF1, UNC79, CAMK1D, AICDA, CD14, UNC5A, WNK2, BEST4, TBCK, RABGAP1L, STPG1, TMIGD1, SLC26A9, ALDH2, G2E3, TNNT3, COPS3, SMC4, FANCC, PRDM9, MYH4, C14orf39, ABR, MAN2C1, FRAS1, ZFYVE26, BAIAP3, TMPRSS11B, PARP4, KMT2C, MYOM2, DNAH6, DCDC1, TTN, COL5A3, CNOT1, PLPP5, GOLGA6A, MMP16, ATAD5, SART3, MARCHF1, EIF5B, MYOF, PRB4, TNFAIP2, LCN6, FAP, TGM2, BNIP5, STIL, SVEP1, KRTAP13-2, WBP4, COL4A1, HHLA1, SLC39A12, CGN, RIPOR2, LRP4, GOLGA8K, ZNF33A, PITPNB, ROS1, TMEM200C, DDX46, TMPRSS11F, RBM39, AGBL4, RIPOR3, OTX2, OSBPL9, TSPAN15, SSNA1, KDM1B, NEB, TFR2, GIMAP6, TSPAN17, CHIT1, ADCY2, COG5, SND1, HSD17B3, PSMB3, SRM, SERPINA12, BRINP1, KBTBD12, TRIM29, CLASP1, APOB, OR5H6, BPI, GRAMD1A, POTEH, SMOC2, MSH4, MUC17, EVI5, RYR2, OR4C5, CRHR1, EP300, SNX29, SLFN12L, ZNF705G, GPAT3, TIMM13, CHRND, ADAM8, RYR1, SAMD9, GLRA2, HMCN1, URI1, HOXB3, NOX4, COQ10A, NUDT10, HPCAL1, FAM131C, SLC34A1, ITCH, PTPN13, CAMKMT, TRIM48, SERINC2, HAUS2, GLI2

Column: 41467_2019_10307_MOESM8_ESM.xlsx-D458D3_SNP-Unnamed_238
Caption: BET-bromodomain containing genes, rescue genes, or their associated pathways (Supplementary Data Files 6 and **7**)  Supplementary Data 7
Genes (79): STPG1, USH2A, MMP16, CAMKMT, GLRA2, RIPOR2, KMT2C, CRHR1, OR4C5, FAM131C, SVEP1, UNC79, FEZF1, ESRP1, CLIP1, FOLH1, RBM39, TAS2R31, SMC4, SLC6A3, COG5, TIMM13, URAD, MED21, KRT5, SAMD9, SMG6, TET2, MYOF, TSC2, BEST4, DNAH6, TSPAN15, TJP2, LAMA3, PLCH1, CNOT1, CCDC7, ATAD5, ST8SIA3, CCNY, WDFY4, MYRF, NCBP1, CCL13, SRM, SBNO2, OR2T2, FANCC, RPL36A, ZNF33B, SNX29, COL9A2, G2E3, SRSF7, OPHN1, SERINC2, ACVR2A, BLTP3A, PRDM9, URI1, GOLGA6A, TMIGD1, PLXNA2, RYR2, HYKK, TTN, ZFHX3, ZFYVE26, VAV1, MINDY4, SNAI2, HMCN1, IFNL2, IL12RB1, GRAMD1A, KBTBD12, PARP4, HLA-DQA1

Column: 41467_2019_10307_MOESM8_ESM.xlsx-D458D3_SNP-Unnamed_273
Caption: BET-bromodomain containing genes, rescue genes, or their associated pathways (Supplementary Data Files 6 and **7**)  Supplementary Data 7
Genes (72): AASS, TAS2R19, APOBEC1, OR4C5, DDX46, FAM131B, SVEP1, ITGAV, PLEKHH1, TMPRSS11B, EP300, LAMA3, FAM131C, TES, BNIP5, SMC4, RYR2, TMPRSS11F, TNFRSF10C, GPAT3, RPS27, P2RY6, MMP16, URAD, TNFAIP2, CAMK1D, PITPNB, EIF5B, LEP, DSCAM, SLC39A12, FRAS1, LSR, GRAMD1A, BLM, VAV1, BAZ1A, GRM4, UST, PTCD3, EVPL, TMEM200C, ST8SIA3, CCDC150, TGM2, MYCBP2, PRB4, ACVR2A, GLI3, ZNF729, RIPOR2, XKR9, CR1, SERPINA12, LRRC74A, SELE, TSC1, KBTBD12, NRDC, MPDZ, RBM39, EVI5, COPS3, GLI2, GPR55, PLCH1, TET2, SBNO2, PLXNA2, NAT8, TAF1, CNOT1

Column: 41467_2019_10307_MOESM8_ESM.xlsx-D458D3_SNP-Unnamed_324
Caption: BET-bromodomain containing genes, rescue genes, or their associated pathways (Supplementary Data Files 6 and **7**)  Supplementary Data 7
Genes (72): ACVR2A, BAZ1A, EVI5, P2RY6, CAMK1D, TMPRSS11F, PLEKHH1, SLC39A12, NAT8, VAV1, TMEM200C, DDX46, EP300, TAS2R19, FRAS1, CNOT1, RYR2, ITGAV, TNFRSF10C, GLI2, LAMA3, TAF1, MMP16, RBM39, EIF5B, SERPINA12, RIPOR2, NRDC, TES, GLI3, ZNF729, APOBEC1, BLM, GPR55, PRB4, TNFAIP2, GRAMD1A, COPS3, BNIP5, DSCAM, RPS27, PTCD3, LSR, OR4C5, TET2, FAM131B, SMC4, TSC1, FAM131C, ST8SIA3, AASS, PITPNB, PLCH1, MPDZ, EVPL, TMPRSS11B, LEP, XKR9, LRRC74A, SVEP1, URAD, KBTBD12, GRM4, SBNO2, UST, TGM2, MYCBP2, LCOR, CR1, SELE, CCDC150, PLXNA2

Column: 41467_2019_10307_MOESM8_ESM.xlsx-D458D3_indel-version_2_4
Caption: BET-bromodomain containing genes, rescue genes, or their associated pathways (Supplementary Data Files 6 and **7**)  Supplementary Data 7
Genes (291): IL40, DGKA, BCL7A, SLC11A2, PDPN, TMEM144, NDUFS1, SLU7, KRTAP4-3, ATXN1, ZYG11B, JUP, GEMIN2, NFASC, BDH1, ALDH9A1, PCCA, UCN3, DLG1, CAP2, RPH3AL, RGPD8, NHSL2, KRTAP9-1, IRAK1BP1, NBPF10, RASA4B, EMSY, SLC51A, FAM184A, DNM2, PPP1R14D, CATIP, AK7, IL12RB1, PDE4DIP, ANKRD11, SDE2, STXBP5L, MYCBPAP, GOLGA6L6, WHR1, DBF4B, MX1, APOBR, MCM9, LPIN1, GJC1, CSNK1E, NCAPD2, NTRK3, NLRP12, POLE, FRG1, HYKK, TBX2, UBA6, NRXN1, CARD8, CIB4, HFM1, TUBA3E, DDX42, CABIN1, CDK11B, TOX, TUT1, GINM1, AP1S3, VAV1, ZGRF1, DNAJC11, IL11RA, FBXW12, NPLOC4, HDHD5, MEIOB, TNRC6C, NUTM2F, HDAC9, CNPY3, CUBN, BIN2, TLR9, CLTCL1, ECT2, CDH20, ANKRD29, TM4SF19, VPS13A, MAPT, SUPT16H, ERAP1, ADAMTS3, ADAMTSL1, ZNF559, MARF1, SHANK1, HOXB3, DIS3, FOXK2, TMPRSS15, GFPT1, AHCTF1, FCHO1, PPL, GMEB1, MICALL2, SNX20, POTEF, NEFH, RPS6KB1, DLL3, GOLPH3, MMP2, RNPC3, RGPD3, STK26, ORC4, HSPBP1, TMEM120B, ANKRD27, OTUD7B, GAA, EVI5, FASTKD2, FMN1, PPP2R2C, MYO7A, RBFOX3, HFE, FGFR4, KLHL29, SH2D7, KIAA1549, DLG2, PCNT, PRRC2C, WNK1, FOXK1, COL6A5, SOX8, C2orf81, KCTD15, FDX1, GULP1, SGTB, DCTN3, THADA, CEP112, FOCAD, APPBP2, KPNA7, ETFDH, SPATS1, POLR3B, KIF3C, ICAM5, HP1BP3, NIPSNAP2, PMF1, ARGFX, SDK2, WWOX, COL4A3, RPRD2, SIGIRR, CCDC57, C8orf76, GALM, SYT1, CA1, GAB2, PDXDC1, SLC26A8, CACNB2, RELN, THG1L, LIN28B, CD247, STX17, RAB1A, GATAD2B, NEB, ZNF764, ABCC4, RALGAPB, ABLIM2, RNF185, DENND3, AP2A1, NPAS3, SFXN1, CWF19L2, LHPP, DYNC2LI1, NVL, GAS2L2, TRIM37, KMT2C, ALDH1L2, TNKS, DLGAP1, RASAL1, COL4A2, IMP3, SAG, MYO16, CNGB1, CREB3L3, TAFA2, CCDC88C, MESP2, VPS51, ANKRD36C, ELL, IPO11, LILRA4, EXOC4, ERC1, VEPH1, PGLYRP4, CLDN14, NINL, RGPD1, CAPZA1, FAR2, RSAD1, DOCK9, ARHGAP44, ANKLE1, AKAP9, NBR1, P4HA1, AFG3L2, SOS1, CCDC86, MUC19, KLHL8, TAOK1, MSH4, SNX15, LARS1, QTRT2, CEP152, CHIC2, NOP2, SLC9B1, DNAAF4, RNF213, FARP2, AGXT, MYLK, IP6K2, ZNF257, DNM3, UTP20, SLC38A9, SRSF3, CFAP73, MAPK8, NLN, C2CD5, ZNF8, RUMY3, SAP30BP, PTGR1, SIPA1L1, SUPT6H, WDFY3, BIRC6, ZNFX1, ASCC3, DEMA1, VPS4B, SCARB1, PGS1, CLCN3, AP1B1, SHC3, APBB3, RLIG1, PALM2AKAP2, DCLK1, STX5, TXNRD1, HAUS3, SP2, STX3, CHUK, PKNOX1

Column: 41467_2019_10307_MOESM8_ESM.xlsx-D458D3_indel-Unnamed_70
Caption: BET-bromodomain containing genes, rescue genes, or their associated pathways (Supplementary Data Files 6 and **7**)  Supplementary Data 7
Genes (5): KMT2A, PDGFRB, BRAF, ETV6, MYC

Column: 41467_2019_10307_MOESM8_ESM.xlsx-D458D3_indel-Unnamed_228
Caption: BET-bromodomain containing genes, rescue genes, or their associated pathways (Supplementary Data Files 6 and **7**)  Supplementary Data 7
Genes (246): AP1S3, WWOX, LARS1, BIN2, MAPK8, PDPN, FOCAD, NEB, SAG, RAB1A, RBFOX3, ETFDH, WDFY3, SCARB1, BIRC6, TMEM120B, MYCBPAP, SOS1, SNX20, DNM3, LPIN1, NPLOC4, RELN, PCCA, HYKK, COL4A3, SDK2, COL4A2, RPH3AL, ORC4, DLGAP1, SGTB, POTEF, CWF19L2, MARF1, STX5, RALGAPB, SP2, THG1L, GALM, CIB4, AGXT, RLIG1, NFASC, GOLPH3, TOX, HAUS3, GFPT1, FAM184A, KRTAP9-1, PPP2R2C, DLG1, ECT2, PPP1R14D, GATAD2B, CSNK1E, C2CD5, CEP112, MSH4, FOXK2, NCAPD2, NPAS3, CAP2, STX3, FMN1, TMPRSS15, NIPSNAP2, RNPC3, DNAAF4, MYO16, KMT2C, SDE2, APPBP2, POLE, IL11RA, SHANK1, ZNF257, GAB2, ADAMTSL1, AK7, CD247, NDUFS1, ARHGAP44, HP1BP3, NOP2, LILRA4, EMSY, GULP1, CLCN3, CLDN14, ABLIM2, SOX8, RGPD1, TNKS, GEMIN2, PKNOX1, RPRD2, HSPBP1, ZNFX1, SLC38A9, THADA, SYT1, NUTM2F, DIS3, POLR3B, CUBN, AP1B1, DOCK9, DYNC2LI1, DNAJC11, MUC19, FAR2, ERC1, UCN3, FBXW12, CLTCL1, ALDH1L2, AKAP9, TBX2, ZNF559, VPS51, BCL7A, ASCC3, RNF185, VEPH1, CHIC2, ZNF764, NHSL2, FARP2, NLRP12, LHPP, C8orf76, KLHL29, ALDH9A1, SUPT16H, EVI5, GMEB1, FOXK1, ANKLE1, MAPT, SLU7, ABCC4, DCLK1, CDH20, SLC11A2, HDAC9, VPS13A, LIN28B, CCDC57, KPNA7, NEFH, RPS6KB1, PPL, SRSF3, CDK11B, WNK1, TLR9, ADAMTS3, RASAL1, PCNT, FGFR4, QTRT2, JUP, KLHL8, AHCTF1, RASA4B, MYO7A, HOXB3, STXBP5L, CHUK, NLN, MCM9, ZYG11B, ANKRD29, SLC9B1, NINL, PTGR1, AFG3L2, NVL, STX17, TUT1, HFM1, CNGB1, TM4SF19, DCTN3, MEIOB, FASTKD2, PDE4DIP, TUBA3E, WHR1, COL6A5, GINM1, KIAA1549, DEMA1, CCDC86, ARGFX, BDH1, FDX1, CARD8, EXOC4, SH2D7, PMF1, VPS4B, CACNB2, CAPZA1, KIF3C, HFE, RGPD8, ANKRD36C, SPATS1, TNRC6C, RGPD3, PRRC2C, MX1, RSAD1, MMP2, APBB3, IP6K2, CNPY3, KRTAP4-3, IMP3, SNX15, ERAP1, IPO11, DLG2, FRG1, SLC26A8, CABIN1, SLC51A, SHC3, ATXN1, NRXN1, P4HA1, IL40, CFAP73, SEPTIN7, DBF4B, PGLYRP4, SFXN1, MICALL2, TAFA2, UBA6, TMEM144, NTRK3, HDHD5, MYLK
